Source: Rummagene, which extracts columns of genes from supplementary tables. Genes are given as human symbols even where the study used another organism, and not in the table's order.

Genes (11): ACTA2 COL3A1 COL5A2 FBN1 MSTN MYH11 MYLK SLC2A10 SMAD3 TGFBR1 TGFBR2
Column: 41598_2017_Article_9785.nxml--Gene
Caption: genes (ACTA2, Col3A1, Col5A2, FBN1, MSTN, MYH11, MYLK, SLC2A10, SMAD3, TGFBR1, and TGFBR2) (Table **6**)  List of analyzed genesACTA2COL3A1COL5A2FBN1MSTNMYH11MYLKSLC2A10SMAD3TGFBR1TGFBR2

Paper: PMC5577253
